Paper: PMC4707375
Source: Rummagene, which extracts columns of genes from supplementary tables. Genes are given as human symbols even where the study used another organism, and not in the table's order.

Column: OMCL2016-7239639.nxml--Mediator
Caption: hearts, and arteries of humans as well as young and aged experimental animals (see **Table 2**)  Effects of exercise training on HSPs in humans and experimental animalsHSP72HSP70HSP60HSP32HSP27HSP25HSC70
Genes (6): CRP, IL10, IL18, IL1B, IL6, TLR4
